Paper: PMC7154317
Source: Rummagene, which extracts columns of genes from supplementary tables. Genes are given as human symbols even where the study used another organism, and not in the table's order.

Column: main.nxml--Gene
Caption: one of the genes encoding proteins of the cardiac sarcomere, Z-disc, and calcium-controlling proteins (**Table 1**)  Genes implicated in HCMMyofilament genesTTNMYH7MYH6MYL2MYL3MYBPC3TNNT2TNNI3TPM1ACTCTNNC1Genes of Z diskLBD3CSRP3TCAPVCLACTN2MYOZ2NEXNCalcium controlling genesJPH2PLN
Genes (19): ACTC1 ACTN2 CSRP3 JPH2 MYBPC3 MYH6 MYH7 MYL2 MYL3 MYOZ2 NEXN PLN TCAP TNNC1 TNNI3 TNNT2 TPM1 TTN VCL
